Source: Rummagene, which extracts columns of genes from supplementary tables. Genes are given as human symbols even where the study used another organism, and not in the table's order.

Genes (5): SLC2A1 LDHA GPX4 HK1 ACSL4
Column: ADVS-12-2504768-s001.docx-2-Antibody

Paper: PMC12279240
